Paper: PMC11611705
Gene lists read by software from the paper's tables and supplementary files (Rummagene). Names were converted to human gene symbols, whatever the organism studied; row order is not kept.

Column: ijgm-17-5633.nxml-Table_2-Gene
Genes (6): CCL2 ITGB4 MYC SOCS3 SPP1 TEK
